Paper: PMC12123434
Source: Rummagene, which extracts columns of genes from supplementary tables. Genes are given as human symbols even where the study used another organism, and not in the table's order.

Column: v1.xml-Table_27_2-GENE
Genes (6): ZNF408 RTN3 CARS2 BEST1 INPPL1 C1QTNF4
